Gene lists read by software from the paper's tables and supplementary files (Rummagene). Names were converted to human gene symbols, whatever the organism studied; row order is not kept.

Genes (11): CD3E, CD3G, LEPROTL1, NCOR2, CST7, IL7R, FYN, ARL4C, CD7, GZMM, CD247
Column: 41598_2025_12661_MOESM1_ESM.pdf-2-Unnamed_0; 41598_2025_12661_MOESM1_ESM.pdf-2-Unnamed_4

Genes (11): TUBA4A, CREM, RORA, ETS1, CNOT6L, PTPRC, CXCR4, SPOCK2, TNFAIP3, RUNX3, HCST
Column: 41598_2025_12661_MOESM1_ESM.pdf-3-Unnamed_0; 41598_2025_12661_MOESM1_ESM.pdf-3-Unnamed_4

Genes (10): RALGPS2, MS4A1, SRGN, CD69, CD79A, CD37, BANK1, LY9, ISG20, CD83
Column: 41598_2025_12661_MOESM1_ESM.pdf-4-Unnamed_0; 41598_2025_12661_MOESM1_ESM.pdf-4-Unnamed_4

Genes (10): CD79B, ADAM28, VPREB3, MEF2C, NFKBID, IRF8, CCR7, TAMALIN, PRDM2, BLK
Column: 41598_2025_12661_MOESM1_ESM.pdf-5-Unnamed_0; 41598_2025_12661_MOESM1_ESM.pdf-5-Unnamed_4

Genes (6): BASP1, MARCKS, CD24, LTB, HLA-DRA, CD74
Column: 41598_2025_12661_MOESM1_ESM.pdf-6-Unnamed_4

Genes (9): S100A9, C1QB, CXCL8, APOC1, IL1B, S100A8, LYZ, APOE, C1QA
Column: 41598_2025_12661_MOESM1_ESM.pdf-8-Unnamed_0

Genes (11): S100A9, CD79A, LYZ, APOC1, IL1B, S100A8, APOE, C1QB, MS4A1, CXCL8, C1QA
Column: 41598_2025_12661_MOESM1_ESM.pdf-8-Unnamed_4

Genes (10): GRN, CXCL3, RETN, CTSD, TYROBP, FABP4, CCL3, C1QC, CCL3L1, MRC1
Column: 41598_2025_12661_MOESM1_ESM.pdf-9-Unnamed_0; 41598_2025_12661_MOESM1_ESM.pdf-9-Unnamed_4

Genes (11): MS4A7, CTSB, CD68, FCER1G, CFD, PSAP, PLAUR, CCL20, AIF1, MARCO, C5AR1
Column: 41598_2025_12661_MOESM1_ESM.pdf-10-Unnamed_0; 41598_2025_12661_MOESM1_ESM.pdf-10-Unnamed_4

Genes (11): CTSS, LST1, CTSZ, OLR1, FCGRT, CST3, FBP1, CCL4L2, G0S2, GPNMB, SERPINA1
Column: 41598_2025_12661_MOESM1_ESM.pdf-11-Unnamed_0; 41598_2025_12661_MOESM1_ESM.pdf-11-Unnamed_4

Genes (9): MNDA, CD163, CTSC, MS4A6A, IER3, SOD2, S100A11, MSR1, ACP5
Column: 41598_2025_12661_MOESM1_ESM.pdf-12-Unnamed_0

Genes (11): CTSC, ACP5, MSR1, MS4A6A, CD163, IER3, S100A11, HLA-DRA, BCL2A1, SOD2, MNDA
Column: 41598_2025_12661_MOESM1_ESM.pdf-12-Unnamed_4

Genes (9): MCEMP1, SLC11A1, TSPO, GLUL, ALDH2, NAMPT, CSTB, FCGR2A, CAPG
Column: 41598_2025_12661_MOESM1_ESM.pdf-13-Unnamed_0

Genes (10): CSTB, CYBB, TSPO, FCGR2A, GLUL, SLC11A1, ALDH2, CAPG, MCEMP1, NAMPT
Column: 41598_2025_12661_MOESM1_ESM.pdf-13-Unnamed_4

Genes (10): CLEC7A, TREM1, CD14, NUPR1, HMOX1, LGALS3, SPI1, PLIN2, KLF4, EREG
Column: 41598_2025_12661_MOESM1_ESM.pdf-14-Unnamed_0; 41598_2025_12661_MOESM1_ESM.pdf-14-Unnamed_4

Genes (8): ALOX5AP, MAFB, INHBA, TYMP, MS4A4A, VSIG4, STXBP2, THBS1
Column: 41598_2025_12661_MOESM1_ESM.pdf-15-Unnamed_0

Genes (9): THBS1, MAFB, STXBP2, CD74, MS4A4A, TYMP, ALOX5AP, INHBA, VSIG4
Column: 41598_2025_12661_MOESM1_ESM.pdf-15-Unnamed_4

Genes (9): C1orf162, IGSF6, CTSL, CXCL16, FOLR2, BRI3, PLEK, CEBPB, DAB2
Column: 41598_2025_12661_MOESM1_ESM.pdf-16-Unnamed_0; 41598_2025_12661_MOESM1_ESM.pdf-16-Unnamed_4

Genes (8): NCF2, SGK1, GCHFR, SLCO2B1, LGALS1, CXCL2, ANXA5, IL1RN
Column: 41598_2025_12661_MOESM1_ESM.pdf-17-Unnamed_0

Genes (9): SGK1, SLCO2B1, ANXA5, NCF2, CXCL2, GCHFR, LGALS1, PHACTR1, IL1RN
Column: 41598_2025_12661_MOESM1_ESM.pdf-17-Unnamed_4

Genes (10): PYCARD, LPL, TKT, FGL2, TIMP2, ASAH1, IFI6, ACSL1, CSTA, TNFAIP2
Column: 41598_2025_12661_MOESM1_ESM.pdf-18-Unnamed_0; 41598_2025_12661_MOESM1_ESM.pdf-18-Unnamed_4

Genes (9): SNX10, ANXA2, KCTD12, PPIF, HBEGF, GSTO1, B3GNT5, FPR1, PLXDC2
Column: 41598_2025_12661_MOESM1_ESM.pdf-19-Unnamed_0

Genes (10): B3GNT5, SNX10, KCTD12, PLXDC2, PPIF, GSTO1, ANXA2, FPR1, HBEGF, LAPTM5
Column: 41598_2025_12661_MOESM1_ESM.pdf-19-Unnamed_4

Genes (11): ATP6V0B, CPVL, GAA, ABL2, LRP1, PPT1, AP2S1, GCA, PILRA, GRINA, UPP1
Column: 41598_2025_12661_MOESM1_ESM.pdf-20-Unnamed_0; 41598_2025_12661_MOESM1_ESM.pdf-20-Unnamed_4

Genes (11): ALOX5, PLD3, MFSD1, IL1A, RAB31, LTA4H, FCGR3A, OTUD1, PTGS2, LY96, VAMP8
Column: 41598_2025_12661_MOESM1_ESM.pdf-21-Unnamed_0; 41598_2025_12661_MOESM1_ESM.pdf-21-Unnamed_4

Genes (11): GLRX, CCDC88A, CSF3R, CREG1, IRAK3, THBD, COXFA4L3, APLP2, IFI30, CYP27A1, SLC7A7
Column: 41598_2025_12661_MOESM1_ESM.pdf-22-Unnamed_0; 41598_2025_12661_MOESM1_ESM.pdf-22-Unnamed_4

Genes (9): TREM2, CD63, PPARG, ATP6V1F, COTL1, TGFBI, LAIR1, ITGAX, CLEC12A
Column: 41598_2025_12661_MOESM1_ESM.pdf-23-Unnamed_0

Genes (10): CLEC12A, BASP1, TGFBI, COTL1, ATP6V1F, ITGAX, LAIR1, CD63, PPARG, TREM2
Column: 41598_2025_12661_MOESM1_ESM.pdf-23-Unnamed_4

Genes (9): DSE, PNPLA6, MGAT1, ETS2, PLBD1, LIPA, SLC15A3, CSF1R, VCAN
Column: 41598_2025_12661_MOESM1_ESM.pdf-24-Unnamed_0

Genes (11): LIPA, ETS2, CCL4, PLBD1, LY86, SLC15A3, PNPLA6, VCAN, CSF1R, DSE, MGAT1
Column: 41598_2025_12661_MOESM1_ESM.pdf-24-Unnamed_4

Genes (10): NLRP3, PLAU, MXD1, NPC2, LCP2, RNF130, ADAM17, HNMT, MGST3, MACROH2A1
Column: 41598_2025_12661_MOESM1_ESM.pdf-25-Unnamed_0; 41598_2025_12661_MOESM1_ESM.pdf-25-Unnamed_4

Genes (9): OSCAR, NOP10, LAMP2, ADA2, RNF13, HEXA, IL18, LIMS1, SCD
Column: 41598_2025_12661_MOESM1_ESM.pdf-26-2

Genes (10): ITGB2, RNF13, LAMP2, LIMS1, HEXA, IL18, ADA2, SCD, OSCAR, NOP10
Column: 41598_2025_12661_MOESM1_ESM.pdf-26-2_1

Genes (10): TNFSF13B, VMO1, SAMHD1, GLIPR2, TLR4, RNF149, CD81, TPP1, JAML, HCK
Column: 41598_2025_12661_MOESM1_ESM.pdf-27-Unnamed_0; 41598_2025_12661_MOESM1_ESM.pdf-27-Unnamed_4

Genes (11): RASSF4, TCF7L2, COMT, RBM47, TIMP1, GPR34, HEXB, MPEG1, EGR2, CD302, SLC31A2
Column: 41598_2025_12661_MOESM1_ESM.pdf-28-Unnamed_0; 41598_2025_12661_MOESM1_ESM.pdf-28-Unnamed_4

Genes (11): TNF, SLC1A3, MMP19, LRPAP1, BLVRB, ARPC1B, PDK4, ADM, LGALS9, FGD4, CTSA
Column: 41598_2025_12661_MOESM1_ESM.pdf-29-Unnamed_0; 41598_2025_12661_MOESM1_ESM.pdf-29-Unnamed_5

Genes (9): CD4, DMXL2, GNS, TLR2, TFRC, TRIB1, C3AR1, ABHD5, TALDO1
Column: 41598_2025_12661_MOESM1_ESM.pdf-30-Unnamed_0

Genes (10): CD4, TALDO1, TFRC, DMXL2, C3AR1, TLR2, TRIB1, GNS, MARCKS, ABHD5
Column: 41598_2025_12661_MOESM1_ESM.pdf-30-Unnamed_4

Genes (8): YWHAH, CEBPD, CTSH, AXL, ATP6AP1, AZI2, PGD, RUNX1
Column: 41598_2025_12661_MOESM1_ESM.pdf-31-Unnamed_0

Genes (10): CTSH, CHCHD10, ATP6AP1, YWHAH, AZI2, PGD, CEBPD, RUNX1, HSPA1B, AXL
Column: 41598_2025_12661_MOESM1_ESM.pdf-31-Unnamed_4

Genes (10): OGFRL1, QSOX1, GSN, CCRL2, TFEC, LAMTOR4, HCAR2, SLC8A1, HCAR3, GPX4
Column: 41598_2025_12661_MOESM1_ESM.pdf-32-Unnamed_0; 41598_2025_12661_MOESM1_ESM.pdf-32-Unnamed_4

Genes (11): ARPC5, LAMP1, ATOX1, SDCBP, ARL4A, ZFAND5, STX11, RAC1, CD300LF, RTN4, ITGAM
Column: 41598_2025_12661_MOESM1_ESM.pdf-33-Unnamed_0; 41598_2025_12661_MOESM1_ESM.pdf-33-Unnamed_4

Genes (11): EIF4E, SERPING1, PLSCR1, THEMIS2, VASP, P2RY13, TBXAS1, PTPRE, AKR1B1, SIRPA, C2
Column: 41598_2025_12661_MOESM1_ESM.pdf-34-Unnamed_0; 41598_2025_12661_MOESM1_ESM.pdf-34-Unnamed_4

Genes (10): GNAQ, KYNU, TXN, CD86, LAMTOR1, UNC93B1, RNH1, SMCO4, LAMTOR2, CORO1C
Column: 41598_2025_12661_MOESM1_ESM.pdf-35-Unnamed_0; 41598_2025_12661_MOESM1_ESM.pdf-35-Unnamed_4

Genes (10): FGR, SAP30, PDE4DIP, AKR1A1, GNG5, IER5, RNF144B, SLC43A2, SCPEP1, NCOA4
Column: 41598_2025_12661_MOESM1_ESM.pdf-36-Unnamed_0; 41598_2025_12661_MOESM1_ESM.pdf-36-Unnamed_4

Genes (9): RTN3, IFNGR2, NCEH1, NPL, LGALS3BP, FCGR1A, DNAJA4, SH3BGRL, IL13RA1
Column: 41598_2025_12661_MOESM1_ESM.pdf-37-Unnamed_0

Genes (10): LGALS3BP, SH3BGRL, NCEH1, DNAJA4, IFNGR2, FCGR1A, NPL, CD83, RTN3, IL13RA1
Column: 41598_2025_12661_MOESM1_ESM.pdf-37-Unnamed_4

Genes (9): SIGLEC1, BHLHE41, ATP13A3, ARRB2, FNDC3B, ACTR2, NUCB1, CHMP1B, BLOC1S1
Column: 41598_2025_12661_MOESM1_ESM.pdf-38-Unnamed_0

Genes (10): BHLHE41, NUCB1, ATP13A3, FNDC3B, LYN, CHMP1B, BLOC1S1, SIGLEC1, ACTR2, ARRB2
Column: 41598_2025_12661_MOESM1_ESM.pdf-38-Unnamed_5

Genes (11): NICOL1, GM2A, EIF4EBP1, ACTN1, FUOM, LITAF, ATP6AP2, FPR3, CLEC4A, ATP2C1, PMP22
Column: 41598_2025_12661_MOESM1_ESM.pdf-39-Unnamed_0; 41598_2025_12661_MOESM1_ESM.pdf-39-Unnamed_4

Genes (10): ZEB2, HCLS1, GPCPD1, CNPY3, ADISSP, CASP1, BID, ICAM1, EMILIN2, CD9
Column: 41598_2025_12661_MOESM1_ESM.pdf-40-Unnamed_0; 41598_2025_12661_MOESM1_ESM.pdf-40-Unnamed_4

Genes (11): ABCG1, PKM, DNASE2, UBE2D1, PICALM, CSF2RA, CPM, YBX3, IRS2, ZNF385A, SYK
Column: 41598_2025_12661_MOESM1_ESM.pdf-41-Unnamed_0; 41598_2025_12661_MOESM1_ESM.pdf-41-Unnamed_4

Genes (9): ELOB, IL1RAP, ATF3, NCF4, MCOLN1, GNB2, RAB32, ZYX, ZFYVE16
Column: 41598_2025_12661_MOESM1_ESM.pdf-42-Unnamed_0

Genes (10): NCF1, IL1RAP, GNB2, NCF4, ELOB, ATF3, RAB32, ZFYVE16, MCOLN1, ZYX
Column: 41598_2025_12661_MOESM1_ESM.pdf-42-Unnamed_4

Genes (10): ALCAM, TCIRG1, CAP1, ISG15, COLEC12, ARAP1, SHTN1, BAG3, NFKBIZ, FABP5
Column: 41598_2025_12661_MOESM1_ESM.pdf-43-Unnamed_0

Genes (11): TCIRG1, ARAP1, SHTN1, ALCAM, ISG15, CAP1, COLEC12, FABP5, NFKBIZ, RNASET2, BAG3
Column: 41598_2025_12661_MOESM1_ESM.pdf-43-Unnamed_4

Genes (8): TET2, MPP1, GK, HAVCR2, DPYSL2, PDGFC, PTAFR, DAPK1
Column: 41598_2025_12661_MOESM1_ESM.pdf-44-Unnamed_0

Genes (11): PDGFC, HAVCR2, GMFG, DAPK1, PTAFR, MAP3K8, GRB2, TET2, GK, MPP1, DPYSL2
Column: 41598_2025_12661_MOESM1_ESM.pdf-44-Unnamed_4

Genes (11): TMED5, KMO, NABP1, SKAP2, RAB20, LPCAT2, AP1S2, ATP5MF, PGLS, NUDT16, GNAI2
Column: 41598_2025_12661_MOESM1_ESM.pdf-45-Unnamed_0; 41598_2025_12661_MOESM1_ESM.pdf-45-Unnamed_4

Genes (9): GSTP1, ATP5MC3, RHOQ, SOAT1, LRRC25, TM6SF1, ARRDC4, PDXK, HLA-DOA
Column: 41598_2025_12661_MOESM1_ESM.pdf-46-Unnamed_0

Genes (11): HLA-DOA, RILPL2, PDXK, TM6SF1, RHOQ, ARRDC4, CDKN1A, LRRC25, GSTP1, ATP5MC3, SOAT1
Column: 41598_2025_12661_MOESM1_ESM.pdf-46-Unnamed_4

Genes (11): DBI, NUP214, BNIP3L, ARPC4, CEP170, RAB7A, ACER3, ADAP2, BST1, PPP1R15B, NFIL3
Column: 41598_2025_12661_MOESM1_ESM.pdf-47-Unnamed_0; 41598_2025_12661_MOESM1_ESM.pdf-47-Unnamed_4

Genes (11): EMP3, KCNMA1, PTMS, MGST2, FLNA, DDX60L, PHC2, QKI, CD164, EPB41L3, DSC2
Column: 41598_2025_12661_MOESM1_ESM.pdf-48-Unnamed_0; 41598_2025_12661_MOESM1_ESM.pdf-48-Unnamed_4

Genes (11): MAN1A1, SEC11A, SNX31, PTPN6, ITPR2, SLC16A3, PLEKHB2, MYD88, FMNL2, MANBA, M6PR
Column: 41598_2025_12661_MOESM1_ESM.pdf-49-Unnamed_0

Genes (11): MYD88, PTPN6, SEC11A, FMNL2, MAN1A1, PLEKHB2, SLC16A3, M6PR, MANBA, ITPR2, SNX3
Column: 41598_2025_12661_MOESM1_ESM.pdf-49-Unnamed_4

Genes (11): EHBP1L1, HK3, MYO9B, LAT2, CARD16, STX4, GLA, FRMD4A, ARL8B, PABPC4, CTNNB1
Column: 41598_2025_12661_MOESM1_ESM.pdf-50-Unnamed_0; 41598_2025_12661_MOESM1_ESM.pdf-50-Unnamed_5

Genes (9): ZFHX3, CLTA, VPS29, BST2, PRR13, NAGK, FKBP15, TGOLN2, FNIP2
Column: 41598_2025_12661_MOESM1_ESM.pdf-51-Unnamed_0

Genes (10): CLTA, BST2, NAGK, TGOLN2, FNIP2, FKBP15, LCP1, VPS29, PRR13, ZFHX3
Column: 41598_2025_12661_MOESM1_ESM.pdf-51-Unnamed_5

Genes (11): LACTB, PTPN12, COX8A, SPAG9, RHOA, SH2B3, MITF, SORT1, MYDGF, FERMT3, LAP3
Column: 41598_2025_12661_MOESM1_ESM.pdf-52-Unnamed_0; 41598_2025_12661_MOESM1_ESM.pdf-52-Unnamed_4

Genes (11): CFLAR, COX6B1, MYO1F, SPG21, NCKAP1L, POMP, C9orf72, SNX21, TNFSF12, FKBP1A, VAT1
Column: 41598_2025_12661_MOESM1_ESM.pdf-53-Unnamed_0

Genes (11): POMP, C9orf72, FKBP1A, SPG21, CFLAR, NCKAP1L, COX6B1, MYO1F, TNFSF12, VAT1, SNX2
Column: 41598_2025_12661_MOESM1_ESM.pdf-53-Unnamed_4

Genes (11): NQO2, RAB10, RIN3, CYFIP1, EVI2B, OPN3, PLAAT3, NAGA, CIITA, MAFF, PARVG
Column: 41598_2025_12661_MOESM1_ESM.pdf-54-Unnamed_0; 41598_2025_12661_MOESM1_ESM.pdf-54-Unnamed_4

Genes (8): CNDP2, LSM6, STAC, NDUFB1, TFPT, FGD2, PRDX3, NRIP1
Column: 41598_2025_12661_MOESM1_ESM.pdf-55-Unnamed_0

Genes (9): CNDP2, IRF8, NRIP1, TFPT, NDUFB1, FGD2, STAC, PRDX3, LSM6
Column: 41598_2025_12661_MOESM1_ESM.pdf-55-Unnamed_4

Genes (11): KIAA0930, CD151, SERPINB1, RAB13, SFT2D1, PLIN3, CD84, CPEB4, AGTRAP, ZNF706, P2RX4
Column: 41598_2025_12661_MOESM1_ESM.pdf-56-Unnamed_0; 41598_2025_12661_MOESM1_ESM.pdf-56-Unnamed_4

Genes (9): PIK3AP1, LYSET, GLB1, MSRB2, CAT, HACD4, AP1B1, BLVRA, MKNK1
Column: 41598_2025_12661_MOESM1_ESM.pdf-57-Unnamed_0

Genes (11): LYSET, HACD4, BLVRA, MSRB2, CAT, MKNK1, PIK3AP1, GLB1, RGS19, AP1B1, EFHD2
Column: 41598_2025_12661_MOESM1_ESM.pdf-57-Unnamed_4

Genes (11): CRTAP, TRPV2, AGPAT2, VSIR, MAP2K3, UBE2R2, RIPK2, FOXO3, OS9, UGP2, APIP
Column: 41598_2025_12661_MOESM1_ESM.pdf-58-Unnamed_0; 41598_2025_12661_MOESM1_ESM.pdf-58-Unnamed_5

Genes (11): PTEN, KCNAB2, HSBP1, NPTN, MFSD12, TMBIM4, UQCR11, NDUFB5, DPYD, BSG, LRRFIP1
Column: 41598_2025_12661_MOESM1_ESM.pdf-59-Unnamed_0; 41598_2025_12661_MOESM1_ESM.pdf-59-Unnamed_4

Genes (10): OSBPL1A, TAOK3, ALDH1A1, SPNS1, NFE2L2, IDH1, IFI27L2, CANX, MICOS10, FLOT1
Column: 41598_2025_12661_MOESM1_ESM.pdf-60-Unnamed_0

Genes (11): FLOT1, CANX, TAOK3, IDH1, NFE2L2, MICOS10, ALDH1A1, SPNS1, MIS18BP1, OSBPL1A, IFI27L2
Column: 41598_2025_12661_MOESM1_ESM.pdf-60-Unnamed_4

Genes (10): MDM2, SELPLG, H2AJ, DBNL, AKIRIN2, NDUFB2, PNP, MEF2A, ANXA11, CAPNS1
Column: 41598_2025_12661_MOESM1_ESM.pdf-61-Unnamed_0; 41598_2025_12661_MOESM1_ESM.pdf-61-Unnamed_4

Genes (10): SCARB2, PTPN18, MAP2K1, GDI2, COMMD9, TMEM273, NDUFB3, SMS, CIAO2A, SQOR
Column: 41598_2025_12661_MOESM1_ESM.pdf-62-Unnamed_0

Genes (11): SCARB2, PTPN18, SMS, SQOR, TMEM273, SYNGR2, COMMD9, NDUFB3, CIAO2A, MAP2K1, GDI2
Column: 41598_2025_12661_MOESM1_ESM.pdf-62-Unnamed_4

Genes (10): RPS27L, SGK3, BCAP31, TMEM219, TWF2, STX7, ADPGK, SCP2, CHMP2A, RAB1A
Column: 41598_2025_12661_MOESM1_ESM.pdf-63-Unnamed_0

Genes (11): CHMP2A, BCAP31, SCP2, SGK3, RPS27L, TMEM219, STX7, ADPGK, RAB1A, SSR3, TWF2
Column: 41598_2025_12661_MOESM1_ESM.pdf-63-Unnamed_4

Genes (9): CAPZA2, GSAP, CHP1, RGS10, PAPSS1, OSBPL11, ETHE1, SDCCAG8, CTBS
Column: 41598_2025_12661_MOESM1_ESM.pdf-64-Unnamed_0; 41598_2025_12661_MOESM1_ESM.pdf-64-Unnamed_5

Genes (11): TUBB, IRAK1, PDCD6IP, YWHAG, PECAM1, ATP5MJ, GUSB, ACTR3, RAB5C, PRELID1, ATG3
Column: 41598_2025_12661_MOESM1_ESM.pdf-65-Unnamed_0; 41598_2025_12661_MOESM1_ESM.pdf-65-Unnamed_4

Genes (10): BAX, MDH1, FUCA2, POR, PTTG1IP, ATP5PD, DUSP23, P4HB, CNIH4, RHOB
Column: 41598_2025_12661_MOESM1_ESM.pdf-66-Unnamed_0; 41598_2025_12661_MOESM1_ESM.pdf-66-Unnamed_4

Genes (9): PEPD, WASHC4, SUMO3, UQCC2, VMP1, ACADVL, AGFG1, SPATS2L, VAMP3
Column: 41598_2025_12661_MOESM1_ESM.pdf-67-Unnamed_0

Genes (10): SPATS2L, VAMP3, AGFG1, UQCC2, WASHC4, VMP1, SUMO3, BACH1, PEPD, ACADVL
Column: 41598_2025_12661_MOESM1_ESM.pdf-67-Unnamed_4

Genes (10): VPS35, ACSL3, UQCRC1, CLTC, PSMB3, CITED2, TMBIM1, CLIC4, REX1BD, ARL6IP1
Column: 41598_2025_12661_MOESM1_ESM.pdf-68-Unnamed_0

Genes (11): ACSL3, TMBIM1, UQCRC1, PSMB3, CLIC4, CITED2, ARL6IP1, RBPJ, CLTC, REX1BD, VPS35
Column: 41598_2025_12661_MOESM1_ESM.pdf-68-Unnamed_5

Genes (9): NANS, NXF1, STX12, NUFIP2, SELENOH, SPN, NDUFS7, ANP32A, TIMM8B
Column: 41598_2025_12661_MOESM1_ESM.pdf-69-Unnamed_0

Genes (10): NXF1, NUFIP2, CMTM6, NDUFS7, TIMM8B, SPN, SELENOH, ANP32A, STX12, NANS
Column: 41598_2025_12661_MOESM1_ESM.pdf-69-Unnamed_4

Genes (9): KLF10, LEPROT, PFKL, DDAH2, MICOS13, JOSD2, SAT2, COX17, SDHD
Column: 41598_2025_12661_MOESM1_ESM.pdf-70-Unnamed_0

Genes (11): MICOS13, SDHD, KLF10, SAT2, DRAM2, MTPN, JOSD2, DDAH2, LEPROT, COX17, PFKL
Column: 41598_2025_12661_MOESM1_ESM.pdf-70-Unnamed_4

Genes (9): UQCR10, ROCK1, COX5B, TUBA1C, RHEB, JMJD1C, ATP5MK, RBX1, WDR1
Column: 41598_2025_12661_MOESM1_ESM.pdf-71-Unnamed_0; 41598_2025_12661_MOESM1_ESM.pdf-71-Unnamed_4

Genes (7): CCL17, COXFA4L3, S100B, CST3, ATP2B1, NDUFA1, COX7B
Column: 41598_2025_12661_MOESM1_ESM.pdf-72-Unnamed_2

Genes (9): IL1B, CD74, HLA-DRA, MS4A6A, G0S2, CD1C, CD1E, GSN, AIF1
Column: 41598_2025_12661_MOESM1_ESM.pdf-73-DQA1

Genes (9): LST1, YWHAH, FCGR2B, CLEC10A, MNDA, FCER1A, CPVL, GPR183, CCL3L1
Column: 41598_2025_12661_MOESM1_ESM.pdf-74-Unnamed_4

Genes (11): COTL1, PKIB, SGK1, PLAUR, TYROBP, LGALS1, IL18, PLEK, LGALS2, C1QC, CD1A
Column: 41598_2025_12661_MOESM1_ESM.pdf-75-Unnamed_4

Genes (10): TYMP, ALOX5AP, SPI1, IGSF6, CD86, FCER1G, BASP1, BCL2A1, PPIF, CXCL8
Column: 41598_2025_12661_MOESM1_ESM.pdf-76-Unnamed_4

Genes (11): KLF4, NDRG2, CTSH, FGL2, FCGR2A, SERPINF1, CTSZ, RGS10, CSTA, RAB32, CKLF
Column: 41598_2025_12661_MOESM1_ESM.pdf-77-DMB

Genes (11): RASSF4, CEBPD, AP2S1, CLEC4A, JAML, CAPG, OLR1, AXL, C1orf162, OGFRL1, CD83
Column: 41598_2025_12661_MOESM1_ESM.pdf-78-Unnamed_4

Genes (11): PLD4, CSF2RA, PAK1, PEA15, PYCARD, IER3, GDI2, PPT1, TAMALIN, RGS1, RNASE6
Column: 41598_2025_12661_MOESM1_ESM.pdf-79-Unnamed_4

Genes (9): AP1S2, P2RY13, C1QA, SLC8A1, RAB31, S100A11, CLEC7A, CSF1R, IL13RA1
Column: 41598_2025_12661_MOESM1_ESM.pdf-80-Unnamed_5

Genes (11): SNX3, C1orf54, C1QB, ALCAM, UPP1, CLDN1, MACROH2A1, CLEC5A, DPYSL2, ETS2, DBI
Column: 41598_2025_12661_MOESM1_ESM.pdf-81-Unnamed_4

Genes (11): PLXDC2, FILIP1L, ANXA5, NAAA, NLRP3, F13A1, LY86, VEGFA, ARPC5, LIMS1, CXCL16
Column: 41598_2025_12661_MOESM1_ESM.pdf-82-Unnamed_4

Genes (11): LSP1, PGLS, RAC1, GCA, B3GNT5, ATP6V0B, CCDC88A, GNG5, PALD1, CTSC, CD40
Column: 41598_2025_12661_MOESM1_ESM.pdf-83-Unnamed_4

Genes (11): ANKRD22, SAMHD1, MEF2C, ANXA2, ALDH2, GNA15, PLSCR1, CIITA, ARPC1B, ITGB2, LAMTOR2
Column: 41598_2025_12661_MOESM1_ESM.pdf-84-Unnamed_4

Genes (11): GNAQ, RGS18, LY96, CYBB, TSPAN33, ZNF385A, CREB5, IFI30, MAP3K13, ALOX5, PLEKHO1
Column: 41598_2025_12661_MOESM1_ESM.pdf-85-Unnamed_4

Genes (11): SPINT2, HCK, PICALM, NPC2, SMCO4, MGST2, TM6SF1, DSE, ARF5, MXD1, CTSB
Column: 41598_2025_12661_MOESM1_ESM.pdf-86-Unnamed_4

Genes (11): FCGRT, HLA-DOA, ETV3, CD4, HAVCR2, KCTD12, LGALS9, NUDT16, RIPK2, PRCP, KYNU
Column: 41598_2025_12661_MOESM1_ESM.pdf-87-Unnamed_4

Genes (11): CD68, CNDP2, GRN, IFNGR2, LTC4S, VAMP8, CCL4L2, SERPINA1, NCF2, SYNGR2, SSR3
Column: 41598_2025_12661_MOESM1_ESM.pdf-88-Unnamed_4

Genes (10): LCP2, PHACTR1, LITAF, TET2, VPS29, CTSS, PPA1, GLA, IRF8, TPI1
Column: 41598_2025_12661_MOESM1_ESM.pdf-89-Unnamed_2

Genes (10): MAP2K1, NR4A3, FLOT1, OSTC, BID, AKR1A1, CDKN1A, RGS19, CCL3, SERPINB9
Column: 41598_2025_12661_MOESM1_ESM.pdf-90-Unnamed_2

Genes (10): ETHE1, LAMTOR1, LCP1, DBNL, PTMS, CYRIB, MEF2A, MS4A7, AREG, MRC1
Column: 41598_2025_12661_MOESM1_ESM.pdf-91-Unnamed_2

Genes (11): GSTP1, GNAI2, IFNGR1, PKM, MAFF, ACTR3, MFSD1, NAMPT, ATF3, CLNS1A, GRINA
Column: 41598_2025_12661_MOESM1_ESM.pdf-92-Unnamed_2

Genes (11): SOCS3, RGS2, ATOX1, CFLAR, CMTM6, HCLS1, GLIPR1, NDUFB5, TWF2, ARPC4, ZYX
Column: 41598_2025_12661_MOESM1_ESM.pdf-93-Unnamed_2

Genes (11): PPP1R14B, ZFAND5, RHEB, ATP5MF, VASP, SH3BGRL, MGAT1, ACTR2, STX11, RHOC, DDAH2
Column: 41598_2025_12661_MOESM1_ESM.pdf-94-Unnamed_2

Genes (10): RNASET2, BRI3, APEX1, SEC11A, FKBP1A, TNFSF12, TPP1, BRK1, DRAP1, ENO1
Column: 41598_2025_12661_MOESM1_ESM.pdf-95-Unnamed_3

Genes (10): GSTO1, TSPO, ATP5MC3, CKS2, LAP3, GPX4, CNPY3, BHLHE40, MARCKS, CAP1
Column: 41598_2025_12661_MOESM1_ESM.pdf-96-Unnamed_3

Genes (11): PABPC4, ATP6V1F, CHMP1B, SERPINB1, COX5A, COX6B1, TIMP1, ATP6AP2, IER5, CSTB, RNH1
Column: 41598_2025_12661_MOESM1_ESM.pdf-97-Unnamed_2

Genes (11): ARL6IP5, RBPJ, MAP3K8, NR4A1, TUBB, RHOG, FKBP5, PSMB3, TALDO1, CD63, BLOC1S1
Column: 41598_2025_12661_MOESM1_ESM.pdf-98-Unnamed_2

Genes (11): LAPTM5, TMEM258, ATP5F1C, RBX1, SLC25A5, RTN4, BAX, SOD2, COX8A, HMGN3, MOB1A
Column: 41598_2025_12661_MOESM1_ESM.pdf-99-Unnamed_2

Genes (11): ATP5MK, BST2, POMP, CAPZB, NDUFB1, LAMTOR4, YWHAE, ATP5PF, NDUFB2, HIGD2A, GPSM3
Column: 41598_2025_12661_MOESM1_ESM.pdf-100-Unnamed_2

Genes (11): TPSB2, CPA3, RHEX, MS4A2, HPGDS, TPSAB1, ENY2, CTSG, DDT, NEDD8, SEM1
Column: 41598_2025_12661_MOESM1_ESM.pdf-101-Unnamed_0; 41598_2025_12661_MOESM1_ESM.pdf-101-Unnamed_2

Genes (9): VWA5A, IL33R, LMNA, GATA2, KIT, LRP1, SLC18A2, RGS13, HDC
Column: 41598_2025_12661_MOESM1_ESM.pdf-102-Unnamed_0

Genes (11): DUSP6, VWA5A, HDC, LMNA, GATA2, LTC4S, KIT, SLC18A2, IL33R, RGS13, CD9
Column: 41598_2025_12661_MOESM1_ESM.pdf-102-Unnamed_5

Genes (8): LAPTM4A, TUBA1A, SELENOK, CALB2, ACSL4, CLU, ANXA1, HPGD
Column: 41598_2025_12661_MOESM1_ESM.pdf-103-Unnamed_0

Genes (11): LAPTM4A, ACSL4, PTGS2, SELENOK, TUBA1A, HPGD, ANXA1, CALB2, GLUL, CLU, ANKRD28
Column: 41598_2025_12661_MOESM1_ESM.pdf-103-Unnamed_4

Genes (6): LMO4, RAB27B, GPR65, CSF1, SDCBP, TSC22D1
Column: 41598_2025_12661_MOESM1_ESM.pdf-104-1

Genes (10): TSC22D1, GPR65, PRDX1, SDCBP, CD69, CSF1, LMO4, VEGFA, CD63, RAB27B
Column: 41598_2025_12661_MOESM1_ESM.pdf-104-Unnamed_3

Genes (7): SQSTM1, GCSAML, THAP2, GALC, MAOB, NCAPG2, DUSP14
Column: 41598_2025_12661_MOESM1_ESM.pdf-105-Unnamed_0

Genes (11): THAP2, CPM, EMP3, CAPG, FCER1G, FOSB, GALC, MAOB, DUSP14, SQSTM1, GCSAML
Column: 41598_2025_12661_MOESM1_ESM.pdf-105-Unnamed_4

Genes (10): MAPK6, IL18R1, PTGS1, B4GALT5, LGALS3, ELL2, ARHGEF6, CD44, BMP2K, FCER1A
Column: 41598_2025_12661_MOESM1_ESM.pdf-106-Unnamed_4

Genes (6): DUSP10, CTNNBL1, PEBP1, LEO1, STXBP6, CKLF
Column: 41598_2025_12661_MOESM1_ESM.pdf-107-Unnamed_0

Genes (9): LEO1, CTNNBL1, CKLF, STXBP6, PEBP1, RAB32, DUSP10, MYADM, CLIC1
Column: 41598_2025_12661_MOESM1_ESM.pdf-107-Unnamed_4

Genes (11): ASAH1, MSRA, SGK1, PRNP, BHLHE40, NTM, CPEB4, RGS10, TPSD1, PLIN2, BTK
Column: 41598_2025_12661_MOESM1_ESM.pdf-108-Unnamed_4

Genes (7): RGS11, DAD1, SMYD3, MLPH, BACE2, CD82, PRDX6
Column: 41598_2025_12661_MOESM1_ESM.pdf-109-Unnamed_0

Genes (10): BACE2, ZEB2, RGS1, PRDX6, LPCAT2, MLPH, CD82, SMYD3, DAD1, RGS2
Column: 41598_2025_12661_MOESM1_ESM.pdf-109-Unnamed_4

Genes (11): SAMSN1, PRKX, DDAH2, ALOX5, ALOX5AP, RAC2, LAT2, FER, STMN1, TDRD3, MAPK1
Column: 41598_2025_12661_MOESM1_ESM.pdf-110-Unnamed_4

Genes (10): KLRG1, LAT, CD83, ATP6V1F, TIMP1, TESC, KDM6B, ITM2C, STX11, IL18
Column: 41598_2025_12661_MOESM1_ESM.pdf-111-Unnamed_4

Genes (10): EPAS1, FXYD5, PHF20, NFKB1, PLAUR, CLDN5, AQP1, SPARCL1, SEC11A, BST2
Column: 41598_2025_12661_MOESM1_ESM.pdf-112-Unnamed_2

Genes (9): TMEM100, FCN3, CAV1, RAMP2, EDNRB, GNG11, TNFSF10, CALCRL, EGFL7
Column: 41598_2025_12661_MOESM1_ESM.pdf-113-Unnamed_0

Genes (11): CAVIN2, HPGD, TMEM100, RAMP2, EGFL7, CAV1, EDNRB, GNG11, TNFSF10, CALCRL, FCN3
Column: 41598_2025_12661_MOESM1_ESM.pdf-113-Unnamed_4

Genes (8): EMCN, RAMP3, LIFR, SPTBN1, SLC6A4, CAVIN1, VIPR1, TIMP3
Column: 41598_2025_12661_MOESM1_ESM.pdf-114-Unnamed_0

Genes (10): CAVIN1, IFI27, SLC6A4, TIMP3, PECAM1, SPTBN1, VIPR1, LIFR, EMCN, RAMP3
Column: 41598_2025_12661_MOESM1_ESM.pdf-114-Unnamed_4

Genes (11): APP, CDH5, BMPR2, NHERF2, IGFBP4, ADGRL2, HECW2, HYAL2, ITGA1, SPARC, VWF
Column: 41598_2025_12661_MOESM1_ESM.pdf-115-Unnamed_0; 41598_2025_12661_MOESM1_ESM.pdf-115-Unnamed_4

Genes (9): SLCO2A1, SEMA6A, PTPRB, ACVRL1, ADGRF5, CLEC14A, CA4, IFITM3, BTNL9
Column: 41598_2025_12661_MOESM1_ESM.pdf-116-Unnamed_0

Genes (10): PTPRB, PDK4, CA4, SEMA6A, BTNL9, CLEC14A, IFITM3, SLCO2A1, ACVRL1, ADGRF5
Column: 41598_2025_12661_MOESM1_ESM.pdf-116-Unnamed_4

Genes (11): DST, ADIRF, SASH1, CD36, GBP4, TMEM204, TM4SF1, EMP2, SH3BP5, TFPI, ESAM
Column: 41598_2025_12661_MOESM1_ESM.pdf-117-Unnamed_0; 41598_2025_12661_MOESM1_ESM.pdf-117-Unnamed_4

Genes (7): TBX3, DOCK9, ID1, EPB41L2, VAMP5, CAV2, NFIB
Column: 41598_2025_12661_MOESM1_ESM.pdf-118-Unnamed_0

Genes (11): DOCK9, EPB41L2, SERPINB6, IFNGR1, NFIB, TBX3, CAV2, TCF4, ID1, CD93, VAMP5
Column: 41598_2025_12661_MOESM1_ESM.pdf-118-Unnamed_4

Paper: PMC12284082 (part 1 of 3)
